Paper: PMC8435434
Source: Rummagene, which extracts columns of genes from supplementary tables. Genes are given as human symbols even where the study used another organism, and not in the table's order.

Column: JCMM-25-8890-s001.xls-Sheet1-Table_S2_Top_500_co-expressed_genes_of_CENPK
Caption: in the absolute value of the correlation coefficient were screened for enrichment analysis (Table **S2**)  Table S2  Click here for additional data file
Genes (500): PSMA1, SYNM, HSPE1, DDIAS, C1QTNF7, CBX6, DHFR, WDR62, LSM8, PHLDB1, PCLAF, PCNA, USP1, CHORDC1, PDK2, GNAL, BRIX1, TOP2A, TLN1, ZWINT, MPHOSPH6, SMIM15, EED, PBK, ORC1, SPC24, CPED1, HSPB8, RUMY2, POC1A, CEP152, ESCO2, CISD2, ADCY5, DLGAP5, SNRPD1, PELI3, TNFSF12, MCM6, NSD2, ZNF367, CCNB1, CNOT9, UBE2C, RAD54B, SKA1, E2F7, CHAF1A, ORC6, CTSF, TRIP13, DMD, KNTC1, RASIP1, DENR, TRA2B, SCUBE2, GEN1, EML1, DEPDC1B, SEMA3G, ZNF362, CAVIN1, ZER1, ANGPTL1, DACT3, AHDC1, LIN9, LMOD1, FGF10, MRPL13, NDC1, DSCC1, NPR1, CASQ2, RBPMS2, ATP2B4, ZWILCH, NHSL2, CDC7, FANCI, FHL1, NCAPH, NASP, ITGB3BP, EXOSC8, SYNPO2, AMIGO1, UHRF1, GMNN, TYMS, CDT1, PSMA3, RIPOR1, CLSPN, TNXB, PPIH, ARHGEF17, KIF2C, SNX33, RNASEH2A, CCDC18, SMC2, RFC5, AOC3, WTIP, FBXL22, LRR1, SCLT1, GFRA1, SGCA, MYBL2, SPEG, CDCA3, HMGB3, PRELP, ARHGAP11B, POLA2, RUMY3, DAAM2, BOC, PRICKLE2, CBFB, RPS6KA2, CRTC3, CENPF, KANK2, SRSF1, GINS1, ATOH8, ACTA2, KIF20A, EHD2, PDZRN3, ADAMTSL3, EXO1, PTTG1, ATAD2, SRSF3, EMILIN1, CCDC34, ZBTB4, RAI2, CIP2A, SAAL1, NOP58, CRY2, FAXDC2, FLNC, SNRPF, SRSF10, MAMDC2, CCNA2, OIP5, LIG1, ATP8B2, EPHX1, SRSF2, TGFB1I1, MFAP4, SNED1, VRK1, UBE2T, NEGR1, SEMA6C, CDKN3, FANCA, TIPIN, FIGNL1, BARD1, TROAP, FANCD2, POLQ, WDHD1, DBF4, ASPM, CTIF, RERG, CCNF, MKI67, LIMS2, SKA3, TACC3, RASD2, KIF18A, FANCB, MCM2, GLMN, SPDL1, BRCA1, SMOC2, NEK2, BORA, KIF4A, DKC1, KCTD10, NCKAP5L, RUMY4, LMNB1, CKAP2, EEF1E1, DIAPH3, ATAD5, TTLL11, PBXIP1, TBC1D31, HMMR, CEP55, PRC1, TIMELESS, A2M, E2F1, PIF1, NEIL3, LRFN5, CENPL, ST6GALNAC6, CNN1, SHCBP1, CENPH, PRIMA1, ADAMTS8, XRCC2, PSMA5, KIF14, AURKB, SKA2, RRM1, SYNGR1, CYBRD1, KNL1, TMEM161B, FAT4, GAR1, SNRPG, NDN, LAMB2, STIL, CCDC150, PRIM1, SYPL2, RUMY1, NATD1, ZNF195, MAP3K3, MID2, CEP68, MELK, DEPDC1, CCDC138, NUP35, CKAP2L, MCM10, NCAPG, CDCA7, CALCOCO1, AUNIP, PRR11, SLC2A4, DNMT1, MMS22L, PAICS, MYL9, TNS2, FOXN3, POLR3G, EVC, WDR76, STMN1, CDK1, GALNT17, CDC25A, CBX3, RNF150, TAGLN, PGM5, FAM111B, HPRT1, NFATC4, MCM3, DUT, SFRP1, CHEK1, MCM4, PSMA4, ARHGAP11A, RTL8B, SNRPA1, CDC20, CDC25C, PLIN4, CBX7, KLF9, MND1, LTBP3, EZH2, HMGN1, CENPI, DCHS1, SORBS1, NIBAN1, TCERG1, TRAIP, EXOSC9, RAD51, CENPW, RUSC2, RAD51AP1, NCAPG2, ZFYVE1, TARDBP, FGFR1, GGCT, MTFR2, C8orf76, FBLN5, TMPO, CDCA8, ALG6, ZNF467, DENND2B, ADGRA2, HELLS, RECQL4, ANLN, COMMD8, ARL6IP6, MZT1, FAM13C, BLM, RANBP1, SRSF7, HJURP, RPE, KCNK3, BUB1, RFC4, SPC25, IRAG1, CAVIN2, ZBTB47, KIF11, RMI1, NCAPD3, SGO2, FEN1, ERCC6L, SNRPE, GINS3, MSRB3, BHMT2, TEFM, BIRC5, TTC28, SYNPO, FLNA, RBL1, PRIM2, FANCL, HSPB6, CENPU, RCAN2, NKRF, SGO1, HSPB7, POLE2, ACACB, KIFC1, GPR146, SCN7A, P3H3, MYLK, CAND2, KPNA2, SYNC, CDCA5, RRM2, POMP, MRGPRF, PTGES3, KIF23, ECT2, CKS2, STON1, TEF, EME1, CCNE2, KIF22, NPM1, PDE2A, ZCCHC24, SLF1, CENPA, HMGB2, MAD2L1, NUP37, GTSE1, RFC3, GREM2, RACGAP1, HDAC5, DTYMK, RBMX, FBXO5, PODN, NDC80, HNRNPA2B1, SMC4, CCNB2, GINS2, CHEK2, ACKR1, SNRPA, AMOTL1, SPAG5, SASS6, NME1, SHISAL1, JPH2, BUB1B, CHAF1B, DNA2, FBLN1, CENPS, DEK, KIF18B, PARPBP, CSTF3, KIF20B, MXRA7, METTL24, BRCA2, PSMD14, FOXM1, CMC2, CENPM, ITIH5, ASF1B, HAT1, C14orf132, PPP1R3C, CENPE, ACYP1, RAN, TTK, LDB3, SLBP, PINK1, E2F2, LSM5, DTL, CENPN, DIXDC1, MSH2, DONSON, TPX2, MN1, PLK4, RDM1, MIS18A, BRIP1, CDC45, RAD54L, PLK1, SETBP1, GSTM5, C4orf46, RAB11FIP5, KNSTRN, H2AZ1, TNS1, RPA3, RMI2, HSPD1, GSN, PPAT, CDCA2, GINS4, MRPL47, DSN1, NUP107, KIF15, PYGM, NUSAP1, SLIT3, SUN2, MTBP, FYCO1, ADAM33, WBP1L, TECPR2, DDR2, ADCY9, CNTNAP1, ZGRF1, DUSP3, MACROH2A1, MEF2D, DIP2C, NUF2
